Paper: PMC6310147
Source: Rummagene, which extracts columns of genes from supplementary tables. Genes are given as human symbols even where the study used another organism, and not in the table's order.

Column: v1.xml--NearestGene
Genes (9): AKR1C2, DEF8, DHX40, PDCD10, PROP1, REV3L, SREBF2, TRPM4, ZSWIM6
